Paper: PMC10050632
Gene lists read by software from the paper's tables and supplementary files (Rummagene). Names were converted to human gene symbols, whatever the organism studied; row order is not kept.

Column: main.nxml--Gene
Caption: (Vazyme Biotech Co., Ltd., Nanjing, China) using primers based on the chicken genome sequence (**Table 2**)  Primers for RT-qPCR analysisOCLNCLDN2TNF-αIL-1βIL-10IL-6GAPDH
Genes (5): CLDN2 GAPDH IL10 IL6 OCLN
